Paper: PMC3406745
Source: Rummagene, which extracts columns of genes from supplementary tables. Genes are given as human symbols even where the study used another organism, and not in the table's order.

Column: v1.xml-Table_1-Analyte; v1.xml-Table_3-Analyte
Genes (7): IL4, IL3, IL13, IL2, IL5, IL10, IL9
